Paper: PMC4481351
Source: Rummagene, which extracts columns of genes from supplementary tables. Genes are given as human symbols even where the study used another organism, and not in the table's order.

Column: pone.0130808.s008.docx-0-Gene_Symbol
Caption: differences between HSC-60 and 60As6 cells, we compared gene expression profiles by microarray analysis (**S1 Table**)  Genes highly expressed in 60As6 (upper) and in HSC-60 (lower).(DOCX)  Click here for additional data file
Genes (5): LY75, CD109, GPNMB, CD44, CXCR4

Column: pone.0130808.s008.docx-1-Gene_Symbol
Genes (10): KRT18, MUC5AC, CD24, KRT8, KRT17, CD99, KRT19, CD151, MUC1, TFF1
